Paper: PMC8261250
Source: Rummagene, which extracts columns of genes from supplementary tables. Genes are given as human symbols even where the study used another organism, and not in the table's order.

Column: Table_4.XLSX-Cluster_1-Supplementary_Table_4_Cluster_1_-_List_of_Genes_in_Expression_Networks_for_EHMT2fl_fl_KrasG12D_and_KrasG12D_EHMT2fl_fl_Animals_by_Cluster
Caption: network corresponding to the P21 pathway (q-value = 1.81 × 10–5; Figure 5D and **Supplementary Table 4**)  Click here for additional data file
Genes (15): SAT1 LDHB PHLDA3 OSGIN1 EPHX1 GPX2 DCXR PLK2 ZMAT3 CDKN1A SDC1 TRIB3 BAX JUN CCNG1

Column: Table_4.XLSX-Cluster_2-Supplementary_Table_3_Cluster_2_-_List_of_Genes_in_Expression_Networks_for_EHMT2fl_fl_KrasG12D_and_KrasG12D_EHMT2fl_fl_Animals_by_Cluster
Caption: network corresponding to the P21 pathway (q-value = 1.81 × 10–5; Figure 5D and **Supplementary Table 4**)  Click here for additional data file
Genes (68): CD3E HCLS1 IRF7 BCL3 GBP2 TAPBP CD8B IL2RB LCP2 LTB LY86 FYB1 CD74 FGR B2M PTPRC ICAM1 IL2RG STAT1 IRF4 CTSS ZAP70 CXCL13 LY75 HLA-A LYN IL16 CFP CD2 CD28 HLA-DMB TAP2 ITGAL HLA-DOA WAS ITK CCR2 CD4 FCGR2B TAP1 CD3G HLA-DMA THY1 CD79A ELF4 TLR1 IL4R HLA-DOB SPI1 MAP4K1 CXCR3 LCK HLA-DQA1 TGFB1 CD8A IRF8 HLA-E ETS1 CCL22 PTPN6 ICOSLG C2 CSK PRKCB CCL5 IL27RA ITGB2 CD3D

Column: Table_4.XLSX-Cluster_2-Unnamed_7
Caption: network corresponding to the P21 pathway (q-value = 1.81 × 10–5; Figure 5D and **Supplementary Table 4**)  Click here for additional data file
Genes (51): IRF8 HLA-A SAMD9L ITGB7 PSMB9 LGALS3BP HLA-DQA1 IRF7 IRF5 CSF2RB NLRC5 IL10RA NCOA3 TAP1 CD74 LCP2 CFH CD38 ZBP1 PELI1 IRF1 SAMHD1 TNFAIP3 SLAMF7 STAT1 IRF4 SP110 EPSTI1 PTPN6 IL18BP RAPGEF6 GPR18 PTPN1 CFB BTG1 GBP6 ICAM1 SOCS3 CIITA VCAM1 TAPBP CD274 PSMB8 RIGI BANK1 HLA-DMA CCL5 NFKB1 IL4R B2M IL2RB

Column: Table_4.XLSX-Cluster_2-Unnamed_14
Caption: network corresponding to the P21 pathway (q-value = 1.81 × 10–5; Figure 5D and **Supplementary Table 4**)  Click here for additional data file
Genes (31): IRF7 RASGRP1 CCL5 SELL IL2RB LYN IL4R CCR7 ICOSLG IRF1 P2RX7 IL7R TAPBP SEMA4D LCK CD55 CD48 CYBB CCL22 NFKB1 LCP2 IL10RA GPR183 PTAFR GPR132 TNFRSF1B MARCO MSR1 PIK3R5 TLR1 ICAM1

Column: Table_4.XLSX-Cluster_2-Unnamed_21
Caption: network corresponding to the P21 pathway (q-value = 1.81 × 10–5; Figure 5D and **Supplementary Table 4**)  Click here for additional data file
Genes (31): LYN PLA2G7 FCER1G CFH IRF7 C1QC LCP2 TNFAIP3 LCK DOCK10 IRF1 GNG2 C2 ITGAM LGMN PSMB9 CTSS ME1 LIPA CCL5 CD55 PLEK CR2 WAS RASGRP1 C3 PIK3CG C1QA CFB CTSC PIK3R5

Column: Table_4.XLSX-Cluster_2-Unnamed_28
Caption: network corresponding to the P21 pathway (q-value = 1.81 × 10–5; Figure 5D and **Supplementary Table 4**)  Click here for additional data file
Genes (29): NIN ITGB2 TNFRSF1B TRAF1 IL2RG SATB1 MAP4K1 ETS1 IKZF1 CD37 DOCK2 CFB SERPINA3 PSMB8 CXCR4 CTSS ALDH1A2 FCER1G CFH LAPTM5 LCP1 ADAM8 GADD45G IL10RA IL33 MAFB IRF8 IL7R TNFAIP3

Column: Table_4.XLSX-Cluster_2-Unnamed_35
Caption: network corresponding to the P21 pathway (q-value = 1.81 × 10–5; Figure 5D and **Supplementary Table 4**)  Click here for additional data file
Genes (15): CXCL13 TNFRSF1B CD44 PIK3R5 IL4R CD38 STAT1 IRF1 CSF2RB ITGA4 TGFB1 LTB SOCS3 PTPN1 IL2RG

Column: Table_4.XLSX-Cluster_2-Unnamed_42
Caption: network corresponding to the P21 pathway (q-value = 1.81 × 10–5; Figure 5D and **Supplementary Table 4**)  Click here for additional data file
Genes (24): NFKB1 DUSP2 REL KLF2 BTG1 BCL3 NFKB2 IRF1 TRAF1 TAP1 PLEK TNFAIP3 RIGI ICOSLG SOCS3 IL7R TNC GPR183 ICAM1 CD44 CCL5 CD83 ZFP36 PDLIM5

Column: Table_4.XLSX-Cluster_2-Unnamed_49
Caption: network corresponding to the P21 pathway (q-value = 1.81 × 10–5; Figure 5D and **Supplementary Table 4**)  Click here for additional data file
Genes (15): SAMD9L CD74 GBP2 UBA7 LGALS3BP PSMB8 IRF1 PSMB9 IRF7 TAP1 SP110 SELL B2M EPSTI1 IL4R

Column: Table_4.XLSX-Cluster_2-Unnamed_56
Caption: network corresponding to the P21 pathway (q-value = 1.81 × 10–5; Figure 5D and **Supplementary Table 4**)  Click here for additional data file
Genes (20): IRF8 CD83 TNFRSF1B IRF4 CD79B LTB SWAP70 BCL2 CD48 TRAF1 GLIPR2 SELL CD44 IL4R IL10RA TLR7 IL2RB RHOH NCOA3 ADAM19

Column: Table_4.XLSX-Cluster_2-Unnamed_63
Caption: network corresponding to the P21 pathway (q-value = 1.81 × 10–5; Figure 5D and **Supplementary Table 4**)  Click here for additional data file
Genes (20): MSN TRAF1 RHOF ARHGEF6 ATP1A3 TGFBI SKAP2 PTPRC FSCN1 VCAM1 CNN2 SDC3 RAC2 ICAM1 SYK FYB1 CD274 THY1 ACTB DSC3

Column: Table_4.XLSX-Cluster_2-Unnamed_70
Caption: network corresponding to the P21 pathway (q-value = 1.81 × 10–5; Figure 5D and **Supplementary Table 4**)  Click here for additional data file
Genes (10): WDR1 PLEK CFH C1QA C3 LGMN CFB C2 TF CTSE

Column: Table_4.XLSX-Cluster_4-Supplementary_Table_3_Cluster_4_-_List_of_Genes_in_Expression_Networks_for_EHMT2fl_fl_KrasG12D_and_KrasG12D_EHMT2fl_fl_Animals_by_Cluster
Caption: network corresponding to the P21 pathway (q-value = 1.81 × 10–5; Figure 5D and **Supplementary Table 4**)  Click here for additional data file
Genes (5): SLC4A1 ALAS2 HBB SNCA SLC11A2

Column: Table_4.XLSX-Cluster_4-Unnamed_7
Caption: network corresponding to the P21 pathway (q-value = 1.81 × 10–5; Figure 5D and **Supplementary Table 4**)  Click here for additional data file
Genes (5): LAMA2 SPARC FSTL1 COL5A3 MEST

Column: Table_2.XLSX-Sheet1-Supplementary_Table_2_Primer_Sequences
Caption: Green Master Mix and CFX96 Real Time System (Bio-Rad). Primer sequences are shown in **Supplementary Table 2**  Click here for additional data file
Genes (5): WIZ GAPDH EHMT2 B2M EHMT1

Column: Table_6.XLSX-Cluster_1-Supplementary_Table_6_Cluster_1_-_List_of_Genes_in_Expression_Networks_for_KrasG12D_and_KrasG12D_EHMT2fl_fl_Animals_in_Acceleration_Model_by_Cluster
Caption: were downregulated by caerulein in KrasG12D mice regardless of EHMT2 status (Figure 8F and **Supplementary Table 6**)  Click here for additional data file
Genes (74): NDUFS2 NDUFA9 BDH2 COX6B1 FXN MDH1 PDK4 NDUFS8 ATP5MC2 UQCRC2 ATP5PD ATP5F1C COX5A NDUFAB1 BCKDHA MRPS15 HSD17B10 NDUFS7 SLC25A5 SURF1 NDUFB8 COX7A2 MRPL34 COX4I1 VDAC2 NDUFC1 NDUFS3 NDUFA6 FDX1 NDUFB5 ISCU NDUFB7 NDUFB6 UQCRFS1 ATP5PO NDUFV2 MRPL11 MAOB SDHB ATP5F1B NDUFA1 SLC25A12 CYCS ACADSB IDH3G COX10 ATP5MF MRPS12 ECHS1 HTRA2 NDUFV1 ATP5MC1 GRPEL1 NDUFS6 UQCRQ UQCRC1 NDUFA2 ATP5MG NDUFA3 NDUFB2 COX6A1 ALDH6A1 COX15 UQCR11 SUCLG1 MTX2 ISCA1 ATP5PF NDUFB4 GPX4 ATP5MC3 CYC1 COX7B IDH2

Column: Table_6.XLSX-Cluster_1-Unnamed_6
Caption: were downregulated by caerulein in KrasG12D mice regardless of EHMT2 status (Figure 8F and **Supplementary Table 6**)  Click here for additional data file
Genes (54): ATP5PO REEP6 VEGFB REEP5 DDT FABP4 NDUFB7 NDUFAB1 NDUFS3 UQCRQ CHCHD10 SUCLG1 BCKDHA CD36 GPAM PDCD4 TST TOB1 COQ3 SLC19A1 PTGER3 CYC1 MGLL COX6A1 JAGN1 UQCR11 HIBCH SDHB SCARB1 PIM3 ADIPOQ PREB SLC1A5 UQCRC1 PEMT DHRS7 COX7B SAMM50 GPX4 COQ9 RETN QDPR AK2 MCCC1 LIPE FAH DBT HADH GRPEL1 IDH3G DNAJB9 ECHS1 ARL4A TANK

Column: Table_6.XLSX-Cluster_1-Unnamed_12
Caption: were downregulated by caerulein in KrasG12D mice regardless of EHMT2 status (Figure 8F and **Supplementary Table 6**)  Click here for additional data file
Genes (33): THRB ARHGDIG SLC16A7 GP2 BMPR1B NR4A2 GTF3C5 DTNB THNSL2 CLPS SERPINA10 RGS11 PRODH CLSTN3 CPB1 KCNN1 TFF2 CYP39A1 CHST2 CAMK1D SLC38A3 EGF CPA2 MAGIX ENTPD7 SLC25A23 COPZ2 SGK1 PDK2 MAST3 NPHS1 KLHDC8A GAMT

Column: Table_6.XLSX-Cluster_1-Unnamed_18
Caption: were downregulated by caerulein in KrasG12D mice regardless of EHMT2 status (Figure 8F and **Supplementary Table 6**)  Click here for additional data file
Genes (36): NHP2 SRPRA ASNS EXOSC5 EDEM1 MTHFD2 SPCS1 XPOT ATF6 RPS14 PREB STC2 SERP1 WFS1 KDELR3 ALDH18A1 CHAC1 EXOSC4 DNAJC3 EEF2 HSPA5 DNAJB9 XBP1 YIF1A HYOU1 IMP3 SPCS3 ATF4 SLC1A4 PSAT1 TARS1 HERPUD1 EIF4EBP1 SLC7A5 SRPRB PDIA6

Column: Table_6.XLSX-Cluster_1-Unnamed_24
Caption: were downregulated by caerulein in KrasG12D mice regardless of EHMT2 status (Figure 8F and **Supplementary Table 6**)  Click here for additional data file
Genes (32): HADH IL4I1 CPOX GRHPR CD36 MGLL MDH1 GPD1 UROD GSTZ1 REEP6 EHHADH ACSL1 MLYCD IDH3G MIF ODC1 PCBD1 HSD17B10 BCKDHB GCDH PPARA TP53INP2 MCEE HIBCH BMPR1B MAOA ECHS1 LGALS1 CEL SUCLG1 ALDH1A1

Column: Table_6.XLSX-Cluster_1-Unnamed_30
Caption: were downregulated by caerulein in KrasG12D mice regardless of EHMT2 status (Figure 8F and **Supplementary Table 6**)  Click here for additional data file
Genes (39): TMEM97 SLC1A4 ABCF2 UFM1 FKBP2 EIF2S2 SLC7A5 PSMB5 XBP1 PDK1 SHMT2 QDPR NIBAN1 HMBS ATP5MC1 GGA2 ASNS UCHL5 CDC25A CTH EDEM1 WARS1 SCD PSPH IFRD1 TUBA4A NUPR1 SERP1 SDF2L1 GOT1 TRIB3 MTHFD2 PSAT1 SLC1A5 VLDLR AK4 HSPA5 PPA1 PHGDH

Column: Table_6.XLSX-Cluster_1-Unnamed_36
Caption: were downregulated by caerulein in KrasG12D mice regardless of EHMT2 status (Figure 8F and **Supplementary Table 6**)  Click here for additional data file
Genes (11): SRP9 GCK INS PCSK1 SPCS1 IAPP PCSK2 G6PC2 SRPRB SST INSM1

Column: Table_6.XLSX-Cluster_1-Unnamed_42
Caption: were downregulated by caerulein in KrasG12D mice regardless of EHMT2 status (Figure 8F and **Supplementary Table 6**)  Click here for additional data file
Genes (15): BMPR1B AZGP1 H1-0 DNAJB9 RRP12 HOMER2 SGK1 NDRG1 SPCS3 RAB4A ELL2 KLK3 LMAN1 SPDEF SCD

Column: Table_6.XLSX-Cluster_1-Unnamed_48
Caption: were downregulated by caerulein in KrasG12D mice regardless of EHMT2 status (Figure 8F and **Supplementary Table 6**)  Click here for additional data file
Genes (33): CD36 SMOX CYFIP2 DHRS7 MAN1A1 PC PYCR1 GNMT TMEM97 DCXR SHMT2 HGFAC LCAT ASL ARG2 PEMT PSMB10 VTN SLC46A3 REG1A DDC RAP1GAP SLC35B1 FAH MCCC2 MAOA SLC1A5 DDT PDK4 GSTT2 ITIH4 AHCY KARS1

Column: Table_6.XLSX-Cluster_2-Supplementary_Table_5_Cluster_2_-_List_of_Genes_in_Expression_Networks_for_KrasG12D_and_KrasG12D_EHMT2fl_fl_Animals_in_Acceleration_Model_by_Cluster
Caption: were downregulated by caerulein in KrasG12D mice regardless of EHMT2 status (Figure 8F and **Supplementary Table 6**)  Click here for additional data file
Genes (33): CD8B CD96 CD4 HLA-DOB MAP4K1 PRKCB ICOSLG ITK WAS IL2RA CD2 CD3G CD3E IL16 CD8A LY75 PTPRC HLA-DOA CXCR3 IL27RA CD79A HLA-DMB CCL5 CD3D ZAP70 ST8SIA4 CD28 LCK IRF4 IRF8 IL2RB STAT4 ITGAL

Column: Table_6.XLSX-Cluster_2-Unnamed_6
Caption: were downregulated by caerulein in KrasG12D mice regardless of EHMT2 status (Figure 8F and **Supplementary Table 6**)  Click here for additional data file
Genes (16): ABCA1 CD55 CD48 SLC28A2 SELL PTGIR MARCO CCL5 LCK CCR7 IL2RB GPC3 IL7R ICOSLG GPR183 SLC1A2

Column: Table_6.XLSX-Cluster_2-Unnamed_12
Caption: were downregulated by caerulein in KrasG12D mice regardless of EHMT2 status (Figure 8F and **Supplementary Table 6**)  Click here for additional data file
Genes (17): MAP4K1 GYPC IKZF1 CD37 TRAF1 TLR8 GFPT2 AKAP12 PEG3 DOCK2 TMEM100 IRF8 F13A1 SATB1 TFPI GPNMB IL7R

Column: Table_6.XLSX-Cluster_2-Unnamed_18
Caption: were downregulated by caerulein in KrasG12D mice regardless of EHMT2 status (Figure 8F and **Supplementary Table 6**)  Click here for additional data file
Genes (16): IL2RB ENO3 ICOS SELL GLIPR2 IRF4 ITIH5 IRF8 TLR7 IL2RA TRAF1 CD79B BATF3 CD48 RHOH HOPX

Column: Table_6.XLSX-Cluster_2-Unnamed_24
Caption: were downregulated by caerulein in KrasG12D mice regardless of EHMT2 status (Figure 8F and **Supplementary Table 6**)  Click here for additional data file
Genes (10): SERPINA1 C1R MST1 USP11 PROC FGG PRSS23 FGA F8 THBD

Column: Table_6.XLSX-Cluster_3-Supplementary_Table_5_Cluster_3_-_List_of_Genes_in_Expression_Networks_for_KrasG12D_and_KrasG12D_EHMT2fl_fl_Animals_in_Acceleration_Model_by_Cluster
Caption: were downregulated by caerulein in KrasG12D mice regardless of EHMT2 status (Figure 8F and **Supplementary Table 6**)  Click here for additional data file
Genes (48): CLCF1 IER3 LIF PMEPA1 DUSP4 ATP2B1 TNF FOS PHLDA2 TNC ZC3H12A TNFAIP2 IFNGR2 FOSL2 TRIP10 FOSB CCND1 BHLHE40 LDLR IL1B JUNB KLF4 NFE2L2 EFNA1 GADD45A TGIF1 RHOB PTX3 IL1A HBEGF PHLDA1 F2RL1 BCL3 SDC4 F3 PTGS2 JAG1 INHBA FOSL1 PDLIM5 CD44 AREG GCH1 HES1 PLAUR MAFF SPHK1 CXCL6

Column: Table_6.XLSX-Cluster_3-Unnamed_6
Caption: were downregulated by caerulein in KrasG12D mice regardless of EHMT2 status (Figure 8F and **Supplementary Table 6**)  Click here for additional data file
Genes (45): LAMA1 COL16A1 CXCL6 CTHRC1 SPP1 LAMC2 SDC1 ITGB5 THY1 CADM1 BDNF TIMP1 THBS2 MGP TAGLN ECM1 PMEPA1 EFEMP2 ITGA2 LOX TNFRSF11B TNFRSF12A CD44 TNC SLC6A8 PLAUR BASP1 COL11A1 CDH6 THBS1 IGFBP3 COL12A1 GADD45A ITGAV GPX7 AREG INHBA SERPINE2 LAMA3 FBN2 CAPG SDC4 NT5E PTX3 RHOB

Column: Table_6.XLSX-Cluster_3-Unnamed_12
Caption: were downregulated by caerulein in KrasG12D mice regardless of EHMT2 status (Figure 8F and **Supplementary Table 6**)  Click here for additional data file
Genes (41): BTC SERPINA3 PTGS2 NGF PLAUR IL1B TSPAN1 F2RL1 EPHB2 PTPRR GNG11 HSD11B1 SOX9 KCNN4 MALL SPRY2 AMMECR1 ANO1 ETV4 WNT7A CIDEA ITGA2 PLEK2 MPZL2 ALDH1A3 EMP1 LIF INHBA KLF4 ARG1 GALNT3 ETV1 CA2 HBEGF IGFBP3 SPP1 PIGR DUSP6 MYCN ANXA10 SLPI

Column: Table_6.XLSX-Cluster_3-Unnamed_18
Caption: were downregulated by caerulein in KrasG12D mice regardless of EHMT2 status (Figure 8F and **Supplementary Table 6**)  Click here for additional data file
Genes (38): SYT12 SLC1A1 BHLHE40 SFN AREG KRT8 TSKU HES1 MLPH RET TJP3 P2RY2 NRIP1 KRT19 ABHD2 SCNN1A INHBB ENDOD1 CD44 SLC26A2 MYOF TFF1 FLNB LAD1 TPBG PAPSS2 CLDN7 KLF4 SULT2B1 FHL2 HR FOS ELF3 FOXC1 SLC37A1 KRT18 SYNGR1 CCND1

Column: Table_6.XLSX-Cluster_3-Unnamed_24
Caption: were downregulated by caerulein in KrasG12D mice regardless of EHMT2 status (Figure 8F and **Supplementary Table 6**)  Click here for additional data file
Genes (37): LSR ABHD2 SERPINA3 NRIP1 KLF4 TJP3 FOXC1 FLNB CCND1 S100A9 ST14 CXCL14 SCNN1A SFN MDK AGR2 RET CD44 SULT2B1 MYOF CDH1 TRIM29 FOS CA2 TPBG DLG5 PAPSS2 KRT19 ACOX2 LTF TFF1 AREG GJB3 SLC26A2 CD9 HR LAMC2

Column: Table_6.XLSX-Cluster_3-Unnamed_30
Caption: were downregulated by caerulein in KrasG12D mice regardless of EHMT2 status (Figure 8F and **Supplementary Table 6**)  Click here for additional data file
Genes (21): STARD4 LDLR ALCAM IDI1 HMGCR TNFRSF12A MAL2 NSDHL HMGCS1 PPARG PLAUR CXCL16 CYP51A1 CD9 JAG1 PMVK ACAT2 ERRFI1 GLDC CLU PLSCR1

Column: Table_6.XLSX-Cluster_3-Unnamed_36
Caption: were downregulated by caerulein in KrasG12D mice regardless of EHMT2 status (Figure 8F and **Supplementary Table 6**)  Click here for additional data file
Genes (34): ANXA4 CDCP1 ETV4 CKAP4 ITGAV HK2 ECM1 ALCAM NFKBIZ NCS1 PLEC MAP6 MAFF BHLHE40 ST3GAL4 CD44 PHLDA1 SPP1 PLSCR1 CASP3 TNFRSF21 GSTO1 IL18R1 SPRED2 SPRY4 CA2 IL4R RHOB NT5E LIF CAPG AHR GALM EMP1

Column: Table_6.XLSX-Cluster_3-Unnamed_42
Caption: were downregulated by caerulein in KrasG12D mice regardless of EHMT2 status (Figure 8F and **Supplementary Table 6**)  Click here for additional data file
Genes (29): CSF3R GCH1 IL4R AHR BDKRB1 ATP2B1 TPBG LIF F3 MET IL18RAP PLAUR FZD5 INHBA CCL17 IL1B CLEC5A IFNGR2 HBEGF CXCL6 CX3CL1 SPHK1 IL1A LDLR APLNR CD14 P2RY2 TIMP1 IL18R1

Column: Table_6.XLSX-Cluster_3-Unnamed_48
Caption: were downregulated by caerulein in KrasG12D mice regardless of EHMT2 status (Figure 8F and **Supplementary Table 6**)  Click here for additional data file
Genes (20): ACTN1 GSR KRT8 CDK6 ACSL3 PDLIM5 CCND1 HMGCS1 KRT19 SLC26A2 IDI1 ALDH1A3 PMEPA1 ITGAV TMPRSS2 ABHD2 HMGCR DHCR24 ABCC4 ADAMTS1

Column: Table_6.XLSX-Cluster_3-Unnamed_54
Caption: were downregulated by caerulein in KrasG12D mice regardless of EHMT2 status (Figure 8F and **Supplementary Table 6**)  Click here for additional data file
Genes (29): GSR HSD11B1 VNN1 EPHA2 ADH1C GSTO1 ACOX2 ABCC3 PGD PTS HNF4A SERTAD1 PAPSS2 ARG1 GSS GSTA3 UPP1 GCLC PTGR1 IDH1 NQO1 CA2 CASP6 GCNT2 CDA PDLIM5 GCH1 PMM1 CYP26A1

Column: Table_6.XLSX-Cluster_3-Unnamed_60
Caption: were downregulated by caerulein in KrasG12D mice regardless of EHMT2 status (Figure 8F and **Supplementary Table 6**)  Click here for additional data file
Genes (30): EPHA2 PRKAB1 CDKN2B FOS BAK1 UPP1 ABHD4 ITGB4 SFN PRMT2 SDC1 KRT17 ST14 TAX1BP3 VDR LIF IER3 GPX2 HBEGF KLF4 PLXNB2 F2R PMM1 SERPINB5 INHBB IL1A CDH13 PHLDA3 GADD45A SPHK1

Column: Table_6.XLSX-Cluster_3-Unnamed_66
Caption: were downregulated by caerulein in KrasG12D mice regardless of EHMT2 status (Figure 8F and **Supplementary Table 6**)  Click here for additional data file
Genes (27): GRB7 TRO MPZL2 MPZL1 VCL PIK3R3 CDH1 LAMA3 TJP1 CTNNA1 ADAM9 LAMC2 ITGB4 THY1 CTNND1 MDK CD276 TNFRSF11B EGFR CX3CL1 CLDN4 ITGA2 COL16A1 ACTN1 CDH6 CLDN7 ITGA3

Column: Table_6.XLSX-Cluster_3-Unnamed_72
Caption: were downregulated by caerulein in KrasG12D mice regardless of EHMT2 status (Figure 8F and **Supplementary Table 6**)  Click here for additional data file
Genes (26): S100A9 CASP3 PLAUR CASP7 MMP12 GPD2 ADAM9 MMP15 LTF TIMP1 ME1 PLSCR1 CA2 PLA2G4A CDH13 HSPA1A PCSK9 CDA F7 CLU F3 HNF4A MAFF F5 HPCAL4 DUSP6

Column: Table_6.XLSX-Cluster_3-Unnamed_78
Caption: were downregulated by caerulein in KrasG12D mice regardless of EHMT2 status (Figure 8F and **Supplementary Table 6**)  Click here for additional data file
Genes (25): CD14 GCH1 CASP3 GSR IL1B CD44 ERBB3 TNFRSF12A CLU CASP7 PAK1 TIMP1 GADD45A RHOB TSPO CASP6 EMP1 ANXA1 TNF ERBB2 F2R IER3 KRT18 IL1A CCND1

Column: Table_6.XLSX-Cluster_3-Unnamed_84
Caption: were downregulated by caerulein in KrasG12D mice regardless of EHMT2 status (Figure 8F and **Supplementary Table 6**)  Click here for additional data file
Genes (23): TEAD4 AGRN CHRNB1 TAGLN HBEGF ITGB5 KLF5 PDLIM7 NCAM1 BHLHE40 ERBB3 IGFBP3 SLC6A8 PLXNB2 EPHB3 CLU TPM3 NQO1 APLNR ITGB4 SPHK1 FST CDH13

Column: Table_6.XLSX-Cluster_3-Unnamed_90
Caption: were downregulated by caerulein in KrasG12D mice regardless of EHMT2 status (Figure 8F and **Supplementary Table 6**)  Click here for additional data file
Genes (9): MDGA1 PLAUR PCSK9 CX3CL1 EFNA5 THY1 GHRL MAL SULF2

Column: Table_6.XLSX-Cluster_3-Unnamed_96
Caption: were downregulated by caerulein in KrasG12D mice regardless of EHMT2 status (Figure 8F and **Supplementary Table 6**)  Click here for additional data file
Genes (26): MAFF GCNT2 PLAUR HS3ST1 SDC4 FOS F3 LOX SULT2B1 ERRFI1 EFNA1 TGFB3 IGFBP3 PKLR HK2 TPBG IER3 CASP6 PLAC8 PKP1 EGFR ANXA2 HK1 TMEM45A FOSL2 BHLHE40

Column: Table_6.XLSX-Cluster_3-Unnamed_102
Caption: were downregulated by caerulein in KrasG12D mice regardless of EHMT2 status (Figure 8F and **Supplementary Table 6**)  Click here for additional data file
Genes (21): PDLIM5 ATP2B1 ANXA2 PPARG SLC67A1 BHLHE40 LDLR ID1 SCN8A MET DDAH1 BDNF COL11A1 RUNX1 ANXA4 ERBB2 RASA2 PIK3R3 TJP1 F3 FHL2

Column: Table_6.XLSX-Cluster_3-Unnamed_108
Caption: were downregulated by caerulein in KrasG12D mice regardless of EHMT2 status (Figure 8F and **Supplementary Table 6**)  Click here for additional data file
Genes (8): TCF7L2 HES1 JAG1 DLL1 FZD1 CCND1 ST3GAL6 FZD5

Column: Table_6.XLSX-Cluster_3-Unnamed_114
Caption: were downregulated by caerulein in KrasG12D mice regardless of EHMT2 status (Figure 8F and **Supplementary Table 6**)  Click here for additional data file
Genes (17): CLU THBS1 ACOX2 HNF4A TIMP1 F3 MAFF ITGA2 ANXA1 MMP7 ADAM9 MMP15 CAPN5 CD9 DUSP6 CTSE P2RY1

Column: Table_6.XLSX-Cluster_3-Unnamed_120
Caption: were downregulated by caerulein in KrasG12D mice regardless of EHMT2 status (Figure 8F and **Supplementary Table 6**)  Click here for additional data file
Genes (13): IL13RA1 TNFRSF12A BAK1 IL18R1 CD44 IL1B TNFRSF21 CSF3R IFNGR2 TNF IL4R CD14 CD9

Column: Table_6.XLSX-Cluster_3-Unnamed_126
Caption: were downregulated by caerulein in KrasG12D mice regardless of EHMT2 status (Figure 8F and **Supplementary Table 6**)  Click here for additional data file
Genes (10): THBS1 IFNGR2 TJP1 CDH1 ACVR1 ID1 TGIF1 SMURF1 PMEPA1 JUNB

Column: Table_6.XLSX-Cluster_3-Unnamed_132
Caption: were downregulated by caerulein in KrasG12D mice regardless of EHMT2 status (Figure 8F and **Supplementary Table 6**)  Click here for additional data file
Genes (24): SLC16A3 ME1 CAPN5 MET CASP6 NSDHL NT5E DSC2 FBP2 TPBG IGFBP3 IER3 HK2 IDH1 B3GNT3 HS6ST2 IL13RA1 CD44 AGRN SOX9 ELF3 GCLC EGFR SDC1

Column: Table_6.XLSX-Cluster_3-Unnamed_138
Caption: were downregulated by caerulein in KrasG12D mice regardless of EHMT2 status (Figure 8F and **Supplementary Table 6**)  Click here for additional data file
Genes (7): JAG1 PGLYRP1 CXCL6 TIMP1 TNFRSF21 ITGAV SPP1

Column: Table_6.XLSX-Cluster_4-Supplementary_Table_5_Cluster_4_-_List_of_Genes_in_Expression_Networks_for_KrasG12D_and_KrasG12D_EHMT2fl_fl_Animals_in_Acceleration_Model_by_Cluster
Caption: were downregulated by caerulein in KrasG12D mice regardless of EHMT2 status (Figure 8F and **Supplementary Table 6**)  Click here for additional data file
Genes (53): DPYSL3 COL1A1 COL3A1 SPARC PMP22 COL5A1 ITGA5 FN1 SERPINH1 COL6A2 PLOD2 ACTA2 FBN1 MYLK FBLN1 SLIT2 ADAM12 SFRP1 IGFBP4 FGF2 VCAN COL6A3 BMP1 GJA1 SLIT3 PDLIM4 MMP14 WNT5A COL5A2 TFPI2 LOXL2 LRP1 LOXL1 TIMP3 COL8A2 PRRX1 BGN POSTN PFN2 MEST SGCB MMP2 SFRP4 MMP3 CDH11 SERPINE1 DAB2 LUM FSTL1 FBLN2 COL1A2 MFAP5 JUN

Column: Table_6.XLSX-Cluster_4-Unnamed_6
Caption: were downregulated by caerulein in KrasG12D mice regardless of EHMT2 status (Figure 8F and **Supplementary Table 6**)  Click here for additional data file
Genes (26): CTSK LGMN LRP1 SERPINE1 TMPRSS6 MMP14 CFH MMP2 MMP3 FBN1 F10 CTSO TFPI2 GDA FN1 CTSH KLF7 TIMP3 SPARC A2M C1QA SERPING1 BMP1 PROS1 CFI PLAT

Column: Table_6.XLSX-Cluster_4-Unnamed_12
Caption: were downregulated by caerulein in KrasG12D mice regardless of EHMT2 status (Figure 8F and **Supplementary Table 6**)  Click here for additional data file
Genes (24): FZD2 ADORA2B EFEMP1 LTBP1 TGFBR2 VAV2 COL3A1 RND3 LPAR1 KALRN PMP22 DAB2 COL1A1 SERPINE1 RBPMS SIPA1L1 GJA1 CDON COL5A2 SMAD7 KCNMA1 NFIB GRK5 COL1A2

Column: Table_6.XLSX-Cluster_4-Unnamed_18
Caption: were downregulated by caerulein in KrasG12D mice regardless of EHMT2 status (Figure 8F and **Supplementary Table 6**)  Click here for additional data file
Genes (22): SOD3 WWTR1 MRAS SPEG FHL1 TNNT2 ADAM12 GPX3 COL3A1 FGF2 COL6A3 COL1A1 IGFBP7 MYLK SPARC SVIL SSPN PRNP COL6A2 AEBP1 PPP1R3C COL15A1

Column: Table_6.XLSX-Cluster_4-Unnamed_24
Caption: were downregulated by caerulein in KrasG12D mice regardless of EHMT2 status (Figure 8F and **Supplementary Table 6**)  Click here for additional data file
Genes (22): LGALS3 MMP14 ZFPM2 PIK3R5 CFH LIPA CASP4 F10 SERPING1 FN1 SERPINE1 LGMN FCER1G TFPI2 C1QA LRP1 PLAT TMPRSS6 CP TIMP2 CTSO CTSH

Column: Table_6.XLSX-Cluster_4-Unnamed_30
Caption: were downregulated by caerulein in KrasG12D mice regardless of EHMT2 status (Figure 8F and **Supplementary Table 6**)  Click here for additional data file
Genes (23): CFH CLEC4A PLAT FLT4 IL33 FCER1G C3AR1 RELN GLRX CROT DCBLD2 TPH1 IL36R PTBP2 FGF9 PRRX1 TNNT2 BMP2 GPRC5B MAP3K1 GABRA3 ITGBL1 SEMA3B

Column: Table_6.XLSX-Cluster_4-Unnamed_36
Caption: were downregulated by caerulein in KrasG12D mice regardless of EHMT2 status (Figure 8F and **Supplementary Table 6**)  Click here for additional data file
Genes (20): IL1R1 PTAFR KLF6 C3AR1 SERPINE1 ADORA2B DCBLD2 ITGB8 RTP4 SLC4A4 MMP14 OSMR PIK3R5 LPAR1 EDN1 STAB1 GABBR1 PDPN PTPRE ITGA5

Column: Table_6.XLSX-Cluster_4-Unnamed_42
Caption: were downregulated by caerulein in KrasG12D mice regardless of EHMT2 status (Figure 8F and **Supplementary Table 6**)  Click here for additional data file
Genes (19): MMP2 NEDD9 BGN PLAT LGALS3 BMP2 TIMP2 GPX3 BCL2L11 CDC25B TIMP3 PEA15 IFNGR1 HGF LUM JUN RNASEL SMAD7 CASP4

Column: Table_6.XLSX-Cluster_4-Unnamed_48
Caption: were downregulated by caerulein in KrasG12D mice regardless of EHMT2 status (Figure 8F and **Supplementary Table 6**)  Click here for additional data file
Genes (21): SLC6A6 CCNG2 COL5A1 PFKP AMPD3 GLRX CP ADORA2B ALDOC ATP7A BGN JUN KLF7 EXT1 MAP3K1 B4GALNT2 PPP1R3C SRPX CA12 KLF6 SERPINE1

Column: Table_6.XLSX-Cluster_4-Unnamed_54
Caption: were downregulated by caerulein in KrasG12D mice regardless of EHMT2 status (Figure 8F and **Supplementary Table 6**)  Click here for additional data file
Genes (7): COL5A2 VAV2 LUM POSTN FSTL1 VCAN COL3A1

Column: Table_6.XLSX-Cluster_4-Unnamed_60
Caption: were downregulated by caerulein in KrasG12D mice regardless of EHMT2 status (Figure 8F and **Supplementary Table 6**)  Click here for additional data file
Genes (11): PIK3R5 A2M JUN IL7 IL17RB SOCS1 PDGFC IFNGR1 LEPR OSMR IL1R1

Column: Table_6.XLSX-Cluster_4-Unnamed_66
Caption: were downregulated by caerulein in KrasG12D mice regardless of EHMT2 status (Figure 8F and **Supplementary Table 6**)  Click here for additional data file
Genes (8): TGFBR1 SKIL WWTR1 KLF10 RAB31 SERPINE1 BMP2 SMAD7
